Paper: PMC7907209
Gene lists read by software from the paper's tables and supplementary files (Rummagene). Names were converted to human gene symbols, whatever the organism studied; row order is not kept.

Column: 41598_2021_83887_MOESM1_ESM.docx-9-Gene
Caption: were confirmed to be ethnically homogeneous; thus, there was no population stratification (Supplementary Fig. **S1**)  Supplementary Information
Genes (7): CCL26, SLC24A1, SLC25A20, EIF4A3, PDLIM5, PGAP3, PHLDB1
